Paper: PMC13713458
Source: Rummagene, which extracts columns of genes from supplementary tables. Genes are given as human symbols even where the study used another organism, and not in the table's order.

Column: DataSheet1.pdf-1-APOE
Genes (7): CEBPB, EGR1, GRN, LY6S, MRC1, PDE7B, THBS1

Column: DataSheet1.pdf-1-C1QA
Genes (5): CCL7, FCER1G, LY6E, PF4, TMEM176B

Column: DataSheet1.pdf-1-C1QB
Genes (7): CCL8, CSF1R, FCGR1A, IFITM2, MS4A6A, PLA2G7, TYROBP

Column: DataSheet1.pdf-1-C5AR1
Genes (5): CTSS, FOLR2, ITM2B, MAFB, PLTP

Column: DataSheet1.pdf-1-CCL2
Genes (7): CD47, DUSP1, GAS6, LST1, MARCKSL1, MS4A7, SELENOP
